Paper: PMC7579196
Gene lists read by software from the paper's tables and supplementary files (Rummagene). Names were converted to human gene symbols, whatever the organism studied; row order is not kept.

Column: ijerph-17-06993.nxml--TFs
Caption: network, which shows that these TFs may have close interactions with these hub DEGs (**Table 1**)  The potential TFs of hub genesFOXC1GATA2PRDM1TP63PRRX2RELAYY1NFICSRFCEBPBTEAD1JUNDFOXL1HINFPARID3A
Genes (15): FOXC1 RELA TEAD1 YY1 ARID3A GATA2 HINFP NFIC FOXL1 PRRX2 JUND TP63 PRDM1 CEBPB SRF
